Paper: PMC11855863
Gene lists read by software from the paper's tables and supplementary files (Rummagene). Names were converted to human gene symbols, whatever the organism studied; row order is not kept.

Column: genes-16-00193.nxml-Table_2-Candidate_Genes
Genes (9): B4GALT6 OPN5 GRM1 BCOR ANOS1 FAM81B HYDIN CALN1 LINGO1
